Paper: PMC11631769 (part 6 of 7)
Gene lists read by software from the paper's tables and supplementary files (Rummagene). Names were converted to human gene symbols, whatever the organism studied; row order is not kept.

Column: 41588_2024_1999_MOESM4_ESM.xlsx-Suppl_Table_10-P9-Unnamed_3
Genes (1770): CCT3 CD81 CARD16 UBE2V2 GCNT1 CFAP298 SSR4 TOM1 FARS2 PPP1R2 CFD TMEM163 UBC PRELID1 HCLS1 BAZ1A BASP1 RASA2 KIF1B RAB3GAP2 DDX24 PTK2B PSMA7 RPTOR TMX4 VDAC2 RPL37 HMGN3 PLAC8 RAPH1 RALY CTSH HACD4 RPL18A CREBBP COP1 RPS3 TMEM38B CCL3 ACBD6 SLC36A4 STK17B UBE2E1 RPL22 DHX34 PLEC HCST PLA2G4A PHLDA1 ATP6V1A PLIN2 CIB1 MED13L VPS37C TRIP13 MICAL2 LSM7 CAMK1D RABAC1 CMIP RPS18 YWHAE SIN3A CEP83 NECAP2 CAMKK2 POLR1H RBX1 WDR83OS RPS24 TUBA1B BRK1 N4BP2 PIK3C2A GNG10 LSM3 TUBA1C CYRIB INVS LPIN2 CAB39 BRD9 REL AP2A2 CZIB PTPRG PSTPIP2 PIK3AP1 SERP1 ZDHHC20 LCP1 GAS7 MGST2 PIBF1 CCS PTEN ATP10D SLC23A2 RPL7 BHLHE40 RSRP1 TCIRG1 ARF3 RPL24 IFIT3 COTL1 C3orf62 YBX1 XRN2 AOAH HLA-DQB1 MT-ND5 MARCKSL1 SLC2A3 TLE4 CLEC10A PIAS1 ICA1 TOMM7 RNF220 NUCLEOLIN NCOR2 USP25 FDPS ANKRD12 BBS9 SEPTIN9 CHSY1 RPL35 CD151 BABAM2 CTDSPL PCBP1 THBS1 CCNL1 RAN TRIM24 R3HDM4 SAMHD1 TGIF1 CCND2 RCN2 CLNS1A FOSB ZBTB11 ARID5B BCAS3 SLC16A6 PPP1R14B DNMT1 CLTB TLN1 DDX60L ARF5 BCO2 DNAJC5 WDFY3 COA4 ALDH1A2 GTF2B ATXN1 HSP90B1 TMEM208 PNRC1 TKT VCAN COPZ1 PRKCE SWAP70 ADCY3 TSTD1 AGTRAP TET2 TMEM164 NCBP3 MTIF3 MBD5 AGO3 RAC2 GNA13 TSPAN3 PIK3R1 GFOD1 EPSTI1 FCAR RAB1A CD34 HLA-DRA MRPS34 ATP5PD KYNU H2AC19 RNASET2 MAGOH CLEC7A JARID2 RBM47 LAMTOR5 EEIG2 NDUFA6 CYB5B PBXIP1 TASL EIF3M WIPI1 DNAJB6 PITHD1 TRPC4AP KDELR1 ENSA SSNA1 IL6R TTYH3 RPL14 SERPINB2 MFSD12 TLK1 STAB1 MYL12B EEF2K LPCAT1 QSOX1 SRSF6 RPS4X SPG7 BAIAP2 FNDC3A PTPN12 MACF1 SOCS3 ATP5MK CABLES1 BANF1 LCOR ZFC3H1 ATP5PO IFFO2 ITPK1 PFKFB3 CFP LYL1 ZZEF1 SLA SRSF2 PTGER2 ACTB WIPF2 IFIT2 RPS12 SYTL1 MSRB3 GNS H3-3A EIF2S3 CCT6A SSH1 SMAP1 CDC42SE2 TBK1 CALM1 PCNX2 UBAC2 ZNF704 SCAPER PTBP2 RPS23 SLC39A11 BICD1 FAM89B CST3 MAP4K3 EIF3K ENOSF1 SESTD1 ACYP2 RPL31 ZNF331 PIK3CB INPP5D RPS27 SRP9 RPL27A HNRNPH3 ARL2 GPR183 DR1 SEMA6B RFLNB RNF111 SASH1 MAEA ZFP36L2 CCSER2 EGLN1 MRPL51 FAM193A DYRK1A SLC25A33 LAMTOR2 NT5C2 PSMD8 MAP2K4 NASP PPP2R5C TENT4A VPS28 PSMA6 ARL6IP5 RPS17 IRF2BP2 NRDC MAPK1 SERINC3 NME1 KYAT3 DDAH2 LRRC8C MAMDC2 NIBAN2 XIAP CD69 RPLP0 ABHD17C NUMB FBXL20 AMD1 ABHD2 LCP2 CFAP20 MT-CO3 SLC12A7 METTL25 NCK2 KAT6B ABI1 CALHM6 FABP5 MT2A GOLGB1 OAZ1 NCEH1 ASAP1 RAB5IF RPL26 ANP32E STX12 TPD52L2 ZC3H12C HLA-DMB ATP5IF1 ADAM9 PRDX5 NEDD9 ADIPOR2 ATP5F1E ALCAM HAX1 CCL4 XPO1 EEF1B2 PDCD6 PMAIP1 RAPGEF1 IL27RA RPS10 ANKRD11 TBC1D9 GFPT1 PRKAR2A NDUFA13 GHITM LONRF3 GNAS RAP2B GNA12 RREB1 ACSL4 ANKUB1 RPS27A N4BP1 ELP4 CTSD PARK7 GET3 UST FOXK2 RGS2 UROD ARHGEF12 HLA-DRB1 AKAP13 VGLL4 DDX21 ABHD12 TPT1 SELENOF POLR2A PPHLN1 CUL3 SOD1 PSMA5 GGA2 ITGA5 GTF2A2 EIF3I FNIP1 NDUFB11 EPB41L3 RGS1 POLR2G PKNOX1 TPM4 BTG1 MMP19 SERF2 AVL9 MAP3K8 PCGF3 DGKE NABP1 ABCE1 ADAM15 BST2 HDIP1 SEPTIN11 C5AR2 MRPL57 RNF115 UVRAG SERPINB6 PPP1CB NHSL1 PA2G4 NPC2 HDAC9 CCSER1 TLR2 PSENEN RGS12 TUT7 NFXL1 CCT7 FAM151B RAB32 TMEM179B SELENOH TRAPPC6A CHD9 PPA1 PRKAG2 ZMYND8 ATP10A UQCR10 CYFIP1 CCDC47 PCNX1 CTNNBL1 USP34 TBCA SAMSN1 SSBP1 MYO10 CSGALNACT2 SPAST CALCRL CD33 FAU PEF1 RPRD2 DDX3X SLC16A10 JUNB BAZ2B ABR NUDT5 SPSB1 RASGRP3 RUNX2 NSMCE1 PRDM4 NSD3 MRPS21 ATG16L2 AGO2 XYLT1 ATP6V1H VPS36 YLPM1 PLD1 GNG5 MAF1 CD59 PSMB5 BTG3 VRK2 NRIP3 CXCL2 PPARG IQCB1 RPS8 MRPL52 LDHA PNRC2 GPD2 PNN ST6GAL1 RHOA NIBAN1 WDFY4 MDH1 AP1S1 ITM2B TLE5 CTSS DISC1 TMEM258 HERC1 JUND RNF130 PDE4A EMILIN2 SYNGR2 CKLF GOLGA7 DAP ADGRE5 ANKRD44 MAPK6 CHD4 LSM1 IRF8 MAP3K2 CIAO2B ACTN4 SH3PXD2B SPCS2 NUDC AGFG1 EIF3F SERINC5 HNRNPA2B1 PAM H3-3B WDR81 ARG2 USP12 ASGR2 QTMAN FLT3 COX5A TIGAR DBI PROSER2 SRI LIMD2 HSD17B12 ASPH LZIC PDLIM1 LHFPL2 ARID4B ARL6IP1 NFKBIA PPIB PPIA DCAF6 RPL18 ARB2A LITAF RALGAPB RICTOR TXN MYL6 NFIL3 SINHCAF PPFIA1 DPP7 CPEB3 TMA7 RNGTT SEMA3A UBASH3B IFI6 SELENOP HOPX SMARCA5 UFC1 MIDEAS MPC2 FCHSD2 RANBP2 PRKACB AFF1 MAP3K1 SNX9 TUBA1A UPP1 COX4I1 SNX14 ARLN PSMB2 TOX4 SRSF4 PTMS ANPEP CMTM7 DIP2B HSBP1 TENT4B PTPRJ FBH1 EMP1 P4HB RPL36 WEE1 SEC61B MYCBP2 CDK11A PPT1 IL1RAP LYRM4 UQCRH LPCAT2 PSMA2 CHLSN CREM FOSL2 PITPNA TBCB ICAM2 PSMB8 MPST TEC NOP10 SLC17A5 RASA3 NAA20 HS2ST1 DPYD DHRS7 SLC6A6 EIF2AK3 STK35 DDX17 MBP SLC38A1 ATP5F1B LPAR1 MANBA RPS7 THAP4 TMCO1 DOCK5 MORF4L2 HNRNPU NEU1 CCDC85B COXFA4 NAP1L1 PPM1K SLC39A8 C2CD5 VPS53 ANKLE2 SFMBT2 PDE4D IFITM2 KPNB1 CDYL2 FAM117B RMND5A EIF1AY ZCCHC2 RBBP8 SDCBP GPAT3 VPS35 EHBP1 TAPBP EIF3E TUBB6 EAF2 CDC73 DSE MAP3K11 PDE8A UHRF1 HMGCS1 CLIC1 OGDH MAP3K20 TRIM33 IL3RA GUK1 TUBB NCOR1 TCTN3 DDIT4 IL1B ECH1 KCNQ5 IER5 FHIT HEBP2 APRT TPST1 CD14 TXNDC12 PTGS2 CORO1A DSTN S100A6 SLC25A13 SIPA1L1 UBE3C ULK4 NR6A1 CNPY3 SGK1 FOXK1 ARHGAP30 GPX4 PHB1 AP2M1 TWF2 SLC11A1 ARID3A CD74 UBB ZBTB10 PTPN1 DUSP14 TXNL1 CPQ RPL4 TNFAIP8 MT-ND3 CD109 S100A11 ST13 SELENOK ZNF22 SSB RNF13 CPNE3 HSP90AB1 SEMA4D LMNA TNIK SLC8A1 PDIA6 TBC1D5 PRMT9 MIDN DUSP23 RHOC ST7 SVIL TENT5A FAM20A CAMKMT ATP5F1C IRAG2 RBM8A RPS9 NR3C1 ADORA2B ECHS1 PRTN3 RPL8 PPP6R2 BRD1 EIF4G3 DOCK4 HMGN1 FUOM FAM222B GCH1 HADHB SUCLG1 RDX PDGFC TUT4 SHB CNKSR3 ITGB1 ASAH1 TMTC2 VAV2 CNOT1 SND1 MBD2 LEMD3 MAPKAPK2 TRPM7 HP1BP3 CD58 PEBP1 HERC5 PBRM1 TMBIM4 PCLAF RAB3GAP1 CD44 USP9Y GNB2 PFDN5 UBE2E3 SMIM20 SF3B5 DYNLL1 AREG HNRNPDL SLC25A5 CHMP2A ARHGAP21 CSF3R TMBIM6 IFI30 PPIF EMP3 ADAM10 EP400 SKAP2 DIAPH1 EIF4A2 CUTA EIF3H HDAC1 AKAP8 KLF4 CCNL2 ODC1 ALKBH7 B4GALT5 CTSB OST4 RPL13A OCIAD1 YWHAQ SERTAD1 RPLP1 SKP1 ZNF516 VPS37B SNRPD3 SUMO1 RPS11 SNX8 PDE4B LGALS2 COX7A2 ZCCHC14 LSM4 TMEM59 RB1 CLU HLA-DPA1 JRK HLA-DQA1 TAGAP SF3B6 KCNAB2 ITGB2 RPS3A CLINT1 SP3 PDE3B NDUFA10 DOCK10 CYTL1 CEP170 SRSF7 VAMP8 NACA CHCHD2 TCF4 PDIA3 ANXA5 ACAA1 TNFRSF1B RPL10A SRRM1 FOXO1 THADA PRRC2C AGAP1 TOMM22 DHX36 NFKBIZ SLC9A9 NDUFAF3 CEBPD TMEM14B UBE2R2 FOCAD SDC2 COMMD3 TRIM25 GNAQ TIPARP IP6K1 ALDH2 MARK3 SERPINB1 EREG ATP5MC3 ENG OSTC ZNF277 FCER1A NPDC1 EIF1AX TMEM147 CD36 NBDY FUS KLHL5 TAF10 FIS1 ELL CYTH3 ARPC5 CYP51A1 IGF2R LGALS3 DOT1L SON STK38L STOML2 BLVRA SGK3 TRMT112 CDC37 NRF1 CDYL EEPD1 VIM FXYD5 HGSNAT GRB10 MITF RBM3 PARVG NEDD8 VTI1A CUX1 PSMD13 SMOX IFI44 RPL13 TCF25 CFL1 RPL11 RNF24 HNRNPAB CENPC IGF2BP2 IQGAP2 TOMM6 SNTB1 RIN3 H1-3 SIPA1L2 NDUFA1 SUPT4H1 SEC24D RTRAF DPYSL2 JAML SOS1 UBXN2A RAI1 ATF6 LAMTOR1 PRDX1 MGMT CDK14 CXCL8 MAFB CTTNBP2NL MAP4 REXO2 GAB2 PAQR3 RPL28 KIF13B NAV1 NAV3 DENND4C IFITM3 PPP1CA MDM2 SPEN GDI2 TRIM38 MYO9B HSPB1 SS18L2 GABARAPL1 HNRNPA1 IL1R1 SETBP1 ZNHIT1 S100P HIP1 DPH3 DEF6 TSHZ1 PLAAT3 SLC60A2 TANK NRP1 THOC7 HNRNPC HSPE1 MICOS10 EIF5 EFR3A CUL1 RFTN1 RUNX3 YES1 MYADM NOP58 RFX2 CITED2 HBEGF NEGR1 SIK3 PAFAH1B1 GGNBP2 MAGT1 PLAUR GNAI2 SLC3A2 RPLP2 ZDHHC2 EIF3G COX6A1 TMEM50A PIN1 LSM10 CREB5 TMEM205 COPS2 TMSB10 SRGAP1 COX6B1 NR4A3 LIMS1 RABGEF1 CRIP1 KLHL6 FOS PRMT1 DNM1 PIKFYVE CAP1 ZFAND3 MYOF RPS29 RPL29 ADNP RPS19 CDC14A EML4 RBMX GPCPD1 TAGLN2 NCOA3 ZNF267 ITGAX KAT2B RPS5 MAD1L1 DENND1B RPS4Y1 ATP6V0E1 BANP ATRX BTF3L4 CRAMP1 P4HA1 AAK1 ADM RPL34 ACADM CYBA S100A9 DACH1 TMEM117 ZNRF1 POU2F2 TMX1 NR4A2 BTBD10 PAK1 EIF2A CYCS LMAN2 KLF10 TSPAN2 BLOC1S2 ERP29 CD52 CSNK2B ZNF407 HSPD1 IL17RA SF3B1 STMN1 CYLD MBNL1 NHP2 ST3GAL1 ARFGEF1 SERTAD2 BACH1 DAD1 FOXP1 RPL10 MAML3 ZKSCAN1 STIM2 ICAM3 ATP5PF CDK2AP2 NDUFS2 ATG3 STK10 RRP12 RIOK3 FAM13A SUPT3H TSC22D2 KLF2 RPL39 RABEP1 AOPEP INPP5A PPM1L STMP1 SELENOT SSBP2 PMVK NID1 COPS5 SHLD2 ZNF117 ATP13A3 MET SPIN1 PLCB1 RPSA RPL41 ETFB RPL5 SLC39A10 PGK1 C19orf53 BCAT1 RPS6KA5 PNISR SLC44A1 CACNA2D4 LPP ATP5MC1 MIF SEM1 CCDC91 RPS14 RPS13 PLEKHB2 TCF7L2 ZEB2 S100A8 ITPA STK40 WDR49 MARCHF7 UBL5 NPM1 IER3 NFX1 TSHZ3 RPS26 PPP4R2 HOMER1 MYO9A TSEN34 UBXN4 SLK LCORL EIF4E SET ARPC3 EXOC3 ABL2 COA3 TBC1D1 ITCH HLA-DPB1 CELF2 NME3 FNDC3B PSMA4 SLC43A2 ACAT2 BMP2K SPATA6 STAG2 CAMSAP1 COMT RUNX1 FBXL5 TTC19 EEF1A1 ANTXR2 PITPNC1 TMEM43 SOCS6 RBM19 PDE7A TUBB4B MECP2 CCDC88C SUMO2 CHMP4A FBXO34 EZH2 FRYL OXSR1 C11orf58 PPP1R7 SEPTIN7 LSP1 WDR45B AFF3 EID1 RAB11A NCOA2 NDUFB2 NHERF2 DDX5 RACK1 ITGB8 CSF2RA PAPSS1 CLCN7 SGMS2 EBNA1BP2 RNF19A KRTCAP2 MAML2 FGL2 NCALD CLCN3 DYSF ABCD3 SPIDR PDXDC1 TMEM65 ARSG ARRB2 SERBP1 CBLB SNX17 IER2 RPS2 SPN CLIP1 DBNL FAM107B TSC22D3 AUTS2 SNRPD2 MT-ATP6 UBA52 CHD7 ATP2A3 PIK3R5 ETV6 MKLN1 MTMR14 CDKN2A CDK17 OTULINL ARL15 NPL TRAF3 RSL24D1 RPS6 SNRK RAB8A APP KLF6 SRSF9 RPL12 POLR2L TMEM35B FAM53C DCTN3 RPS15A ATP5MC2 LRRFIP2 PYCARD FRMD4B FGFR1 MCUB MSI2 GABARAPL2 ANXA1 CALM2 CYBC1 TFEC SPI1 TLE3 DENND4A PPP2R2D POLR2K CLASP1 DAGLB CHURC1 PPP2R2A PDK1 TBL1X MOB3B MRC1 FYB1 SF1 EPS8 RPL21 CCND3 BMP2 IRS2 CPVL EEF1G MPO STK24 RPS28 RUSC2 DENND3 SSU72 ACVR1 RPL36AL RPS21 HIPK2 RB1CC1 C1orf122 CHMP1B CD53 CTNNB1 RPRD1B PPCS PLBD1 PLEKHA5 AKR7A2 FGD4 KLHL18 TXNL4A PKIB PHF20 YIF1A ZFYVE16 SCP2 CCT8 EXT1 RPL3 SCFD2 CREB3L2 R3HCC1L TAX1BP1 ATP6AP2 HCK TMEM156 EDF1 ELOVL5 SOX5 ARHGAP12 TNKS LY75 EIF1 S100A4 PPP3CA MTSS1 BID GK TRERF1 RPL32 STRN SDCCAG8 RBM26 ORAI3 TAOK1 JDP2 NEK7 TBC1D22A ZBED4 EGR1 FCN1 PRPF8 KIF13A MCTP2 ARHGAP26 MS4A4E TMEM14C AQP9 UXT FUBP1 RNF19B LRBA CDC42SE1 ZBTB20 CACNB4 ARHGEF7 CCDC7 STAT5B G3BP2 NDUFA11 PLXDC2 RABGAP1L CAMTA1 HECA F13A1 HPS3 SUCLG2 UBE2S LRIF1 HLA-DMA NAB1 C2orf76 PAG1 HPCAL1 ENO1 LAT2 RPS25 IMMP2L B2M SRRT VWA8 NME2 RPL7A NDUFS8 NBN STXBP5 MT-ND2 CITED4 FBXW7 ERG28 ANAPC16 POLD4 EIF2AK4 BTG2 KCTD7 DYNLRB1 NPC1 FOXN2 STIM1 SPINK2 CD37 BCAP31 TASP1 ARHGAP31 ERN1 VAC14 RIPOR2 CHST11 PCF11 PDE7B BTF3 NOL7 USP53 CD46 NDUFC2 COMMD6 SH3BGRL3 KCTD20 ARIH1 ITGAV DRAP1 EPB41 PDLIM5 EEA1 SH3KBP1 HMGCR GLS HSD17B11 CRADD AP3B1 YPEL5 RFX8 ZNF593 MCU ZRANB1 GLUD1 INHBA HIF1A GPSM3 TNFRSF10B CIITA PRR13 SRSF5 SLC9B2 PIP4K2A DAPP1 POMP DNMBP NAMPT H2AC6 HAVCR2 GALNT2 TRIP12 PSMB10 USP4 ABCA1 RPL17 CD68 KATNBL1 MAP4K4 NUFIP2 RCSD1 SH3BP5 LYST CASP8 BCL7C S100A10 ABCC4 RTTN LTBP1 RPL6 NRP2 CCDC71L YWHAB NACC2 GPRIN3 CPSF6 NF1 PGS1 VPS13C CD300A PHACTR1 CYTH1 CCT4 MOB3A CYP1B1 ZEB1 SLC7A5 MAP2K3 RPL36A RFX3 NDUFS5 PTPRM SMCHD1 VOPP1 EFL1 DNAJB14 FAM204A CDKN1A PRKCA ABTB3 COX7A2L MRFAP1 KDM5B S100Z TMED4 PSME1 SLC7A11 PHLDA2 CDK6 TGIF2 ARF4 MYO1E CRY1 CBFB NFATC3 SRGAP2 SGMS1 FSD1L ANP32A COMMD7 CNBP SMAD3 EHMT1 FAM32A KRT10 ATP9B SYTL3 TSPO SRP14 HIPK1 RPL15 TALDO1 ATXN7 HNRNPH1 TIMM13 OSBPL9 CCDC93 FAAP20 FKBP3 DDOST LRCH1 SMIM13 TIMP1 MAP2K5 TFPI MPG DDX50 MYO5A ITM2C PAIP2 GAPVD1 RBM4 PFDN2 MSR1 SPCS1 TM9SF4 DMXL2 ZMIZ1 RPL30 TMEM181 MYL12A XPR1 LGALS1 MSMO1 NDUFB10 DYNC1H1 COX16 PTMA RPS16 USP37 PLEKHM2 COX5B DNAJC8 SMAD7 GSTP1 ANGPT1 LMTK1 PRDM8 YRDC WIPF1 HIPK3 ZFR ACTG1 DDX3Y NUCKS1 BUD31 ATP5MF PARP8 EIF6 MS4A6A SLC66A2 MAK ADK ERH ARHGAP18 CCNY JUN ZNF385A ATP5ME PIP5K1B ARHGAP10 TPI1 CD1C SPINT2 NKAIN2 MBOAT7 ARL8B HUWE1 SRSF3 TNRC6B ZBTB43 FMN1 ANKS1A RPL22L1 PAPSS2 SRM GLUL DNAJA1 PTPN11 DDT LRP12 SULF2 HINT1 PPDPF RASA1 ARL4A TBC1D14 VSIR FNIP2 NDUFB5 PDCD4 THBD ETS2 FOXO3 CYTIP CAMK2D SLC9A8 CD99 APBB1IP BCL2L11 STUB1 CDC26 RPL9 MTDH TAF4B SAP18 ATP2B1 SETDB2 ARHGEF3 ATXN10 TEX14 KCNQ1 PRKAR1A P2RY8 ARPC1B RNF145 ATP5MG FDFT1 TRAPPC5 TRPS1 MAN1A1 PLCG2 AHNAK MFNG UBTF EIF2S2 TMED9 MAP2K1 SCLT1 RNASE2 PAFAH1B2 RPL37A EIF5B SELENOW MAFG NCOA7 ZNF236 FKBP1A MTMR3 NDUFAB1 LIMD1 ELANE AKIRIN1 PPP4R3A BTBD9 RAF1 ELL2 ID2 RPL35A APEX1 ISG15 PDLIM2 TRIO TNFRSF11A AGTPBP1 IL1RN SPOP KCTD12 SNRPC RBMS1 FTL PSME2 BLVRB TMEM230 ELOVL1 CXCL3 SMS MRPL20 WDFY1

Column: 41588_2024_1999_MOESM4_ESM.xlsx-Suppl_Table_10-P9_SC1-Unnamed_3
Genes (2174): CPQ ARFGAP3 LPIN1 FIBP USP4 CEP170 ADAM10 PDE4A MAPK1 RPS6 NPTN SRGAP2C ATP6V0E1 ARL6IP5 CYBA CCSER2 CBFB ARHGAP10 S100A4 ZBTB43 MDH2 C1QBP CALR RPS3A SLC8A1 COX6A1 ATOSA RPL26 CBLB SLC20A1 ADNP EAF2 SMOX TMEM181 PRKACB CDC42SE2 COL24A1 RGS2 SERINC5 MAP3K1 ZFR KLHL6 FNDC3A RPL41 UTY ATP6V1A OTUD4 SF3B5 SF3B1 LYST KAT2B MYO9B TCIRG1 GNAI2 RIPK1 DPYSL2 ST18 YIPF4 FUBP1 CHD7 COX5B SYNJ2 JMY APPBP2 RANBP2 CLIC1 PSMA4 CD69 FLOT2 FKBP3 EMILIN2 RSBN1 PAXX DYSF SBNO2 GCH1 FAM117B PAM MAGT1 ACYP2 SLC25A6 PSMD4 H3-3B MRPS15 SCP2 MGMT SPG7 IFI30 REL MMP24OS UTF1 SLC36A4 SLC22A4 WDFY1 NRIP3 ARPC4 ANKLE2 DDT CD36 TET2 KCTD7 RGS12 MT-CO3 LFNG MEIKIN SRGAP2 EMC10 RFLNB UBXN4 SMCHD1 RPL22 CAP1 ADK RBMX TMEM59 SETD7 LSM4 KPNB1 PKNOX1 ARL4A CSF2RA TMEM183A USP34 JDP2 FOXO1 TNRC6B PIP5K1B INPP5A KDM7A HDGF HCK ELK4 DDX24 ELL2 PDXK TUBA1B PAPSS2 USP48 RREB1 NFKBIA GCNT1 GADD45B UBE3C UBE2J1 ZNF644 NCF1 CYBC1 SMARCE1 ATP5MK CD74 IRF8 RPL27A EIF3K RPL14 DNMBP CD9 GPATCH11 RAP1B BCAP31 NASP ATP5MC1 SEMA4D DDOST ZZEF1 JUN KDM1B TIMP2 ACTN4 CDK2AP2 HSPB1 MAP3K20 FTL IFFO2 TIMM17B ATP6AP2 RPL17 SDCBP PLCB1 HSPA8 IL17RA PDIA3 CALM1 MET YPEL5 FKBP1A MSH3 LACTB NCOA2 HADHB SNTB1 TTC19 TRIM33 TRAF3 LRRC8B DBNL SLC17A5 FRMD4B UBAC2 MPC2 EVI5 PPIF WIPF1 SHLD2 KCTD20 RHEB TMEM35B NCEH1 SERINC3 UPP1 KIF1B LAGE3 NET1 EIF2A ITGA4 DNAJA1 TOMM7 PPDPF RPS18 CAMSAP1 CLCN7 ZNF706 SGK3 NPM1 TRAPPC1 S1PR4 FNBP1 KCTD12 SLX4IP HNRNPH3 SCFD2 SF3A3 ARF3 ANKS1A TXNL4A SERPINB1 BRAF HPS3 TRERF1 ATP5PF GP1BB JTB HLA-DRA SREBF2 RER1 TSC22D2 UBE2D3 EIF4EBP1 SDE2 PSMD8 KLHL18 SPCS2 TUFM THBD SUMO3 DYNLRB1 HLA-DQB1 SSH1 PHLDB1 MTHFD2 IFI44 RPF2 PSMB6 RBM39 GNA13 PSMA6 ATP5MG F13A1 PRDX6 PPP3CA NME3 NSA2 NIFK TMSB10 COX7A2 CST3 SRRM1 YIPF3 PLXNC1 SERP1 ITGAV SND1 EEF1B2 MOB3B CKLF LIMS1 MYCBP2 LST1 H3-3A ANXA5 COX4I1 HIF1A ANP32B PHF21A MYL12A PSMA7 TUBB MAF1 RESF1 PARVG EIF3M RPL24 AKAP8 UBTF DENND3 NFXL1 ABHD5 MRPL20 SNX30 PSMB9 HINT1 LCP2 ZMIZ1 RNF141 EIF2AK3 SGMS1 PPCS LSP1 COPS4 RUNX2 YBX3 EEF1G LMAN1 CTTNBP2NL GTF3A CFP SERPINB2 CGAS RPS9 EIF3H CRTC1 IBTK SGK1 CHCHD2 TRIR FOXK1 ACBD6 IL1RN TMPO MTREX HNRNPDL CREB5 CLASP2 ZNF274 ZBTB10 RPS17 NEGR1 ADAM28 TSPAN3 N4BP1 MT-ND4 RPL10 COPS5 RFTN1 OCIAD1 PDE3B RASA3 PLAAT3 UVRAG NFKBIZ ZCWPW2 HMGN2 PHACTR1 TAPBP TFPI MAEA SERBP1 AEBP2 SYTL1 TSPO CEP83 NRIP1 PLXNB2 BTF3 CRIP1 TLN1 ELK3 IFT20 TMEM50A SOS1 MITF CDYL2 ABHD17C RPL7A CABIN1 TSHZ1 PCNX1 CCNL2 MFSD6 CHD4 DNAJC10 VWA8 C12orf75 CYRIA BTBD10 BRD9 SET FAAP20 HSP90AB1 C2CD5 CD93 GALNT2 PTPRM OXSR1 HGSNAT HLA-A CLCN6 SAMHD1 PNRC2 INO80D LYRM4 ZFYVE16 TNKS AUTS2 PLAUR NDUFS7 VPS28 CD44 SUMO2 ENO1 STK17A USP14 BTBD9 FOXN2 NDUFAF3 ACSL4 ATG16L2 RGS1 RPL39 CCDC71L ADSL DRAP1 PMAIP1 ABCA1 LPIN2 TMEM154 JRK MORF4L2 LILRB2 TOMM22 SIN3A RB1 RPL11 G3BP2 RNASET2 S100A9 HNRNPH1 ACADM ACOX1 TOLLIP ORC4 NDUFAB1 NAA16 CRYBG1 CMIP ESYT2 LRP12 DDHD1 TBC1D14 BCAT1 DDX18 MAP4 PRRC2C COX6B1 PRPF38A UFC1 SUCLG2 SMAP1 NDUFB11 KDM1A CEBPB ZRANB1 ANP32A USP12 ZDHHC2 NUCKS1 STRBP CUX1 CES1 TMEM208 STIP1 RNF19B INHBA PGM2L1 AMPD3 USP9Y ECHDC1 NSMCE1 TLK2 SC5D CDC73 BACC1 EHBP1 SNRK NDUFA10 WDFY3 TMED2 FBXL20 OST4 GTF2A2 NIBAN1 RBX1 PPT1 YIF1B HPCAL1 ATP6V1D NDUFS2 TSEN34 RUSC2 MRPL14 RILPL2 BAIAP2 DUSP5 INPP5D AZU1 RFX3 E2F3 ARHGAP21 MCUR1 COPS3 TNFRSF1B COXFA4 RNF145 PPP1CA TIGAR MESD FOS EPRS1 CTSB CRADD TXN ABCE1 SEC61B TAF9 FYN VPS13C USP7 TPD52L2 KRT10 LDHB CPSF6 SOCS6 WAS DHX34 FAM222B PRMT9 FAM177A1 IL1RAP EMP3 MICOS10 ATP6V0A1 TMEM65 HOMER1 RUNX3 TAF10 CITED2 LSM6 TMEM131L HNRNPF GABARAPL2 SARAF HLA-B LSM10 CLEC12A RIPOR2 ATP5F1E RAB1A BLOC1S2 PRPF8 OTUB1 NSFL1C RPL30 IP6K1 TENT5A SOX5 FBXO42 MMAB R3HDM2 ANXA7 RBM47 GAS7 ALDH1A2 PHF10 PPIB WEE1 ZNF236 FSD1L TRAM1 BRI3 CD46 ZEB1 SAMSN1 TUBA1A PUM3 UBR4 KMT2E BIN3 MAP2K1 ARK2N NKAP RPL29 HNRNPAB PCBP1 CLNS1A PRTN3 GNAS GPHN TBC1D4 RNPC3 MYL12B UBASH3B AP1S2 ARAP2 PTPRE SNRPD1 UBB RPL35 STIM2 XRN2 TAF15 TNFSF13 RRP12 UROD EHMT1 TSPAN14 ATP5ME CZIB TRAPPC6A CPPED1 PSMD13 CLEC10A METRNL RBIS B2M PDCD10 LRBA RNASEH2C LIMA1 KLF2 PPP1CB CA5B PNISR MED13L SH3GL1 RPN2 PLEKHA5 BNIP3L NCOA3 HCFC1R1 CCDC85B KIF13B NOP58 NFX1 FGR TMEM38B RAN FDFT1 LPAR1 CREG1 APP DOCK2 FCER1A ARL2 HIPK2 ATXN7 RPS23 GABARAPL1 SLC25A1 DAP VPS37C ARHGAP26 MMP19 LGALS2 PIK3AP1 ACAT2 EIF5B MX2 BAZ2B PRKAR1A S100A6 RAB5A ID2 ELL CHMP1B ATP10D BRD1 RIOK3 POLR2L DCXR ARHGDIB NDUFA11 FBH1 MT-ND5 TMEM230 PYCARD MT-CYB SH3BP5 MT-ND1 EIF4A2 AURKAIP1 SMS ACTB TCTN3 SSB CERS2 SRGAP1 PPP1R7 COLGALT1 MLLT10 TUBB6 KMT5B PIK3C2A TRPS1 FOXP1 NDUFV2 ERV3-1 ERH UBE4A DPP7 RPS25 HEATR5B WIPF2 MAP3K5 LPAR6 SCLT1 MRPL52 TASL CCND3 PTPRJ PSMA5 SCPEP1 MBD5 MRPS12 DNAJA4 CHMP2A SETD3 ADAM15 KCNQ5 SERPINE1 RPS2 GPAT3 TENT4A CDK6 RNF111 CD83 IGFBP7 PPP1R14B FABP5 C5AR2 SELENOH YWHAQ RPL22L1 SNCA CDC26 CXCL2 HBEGF SERPINA1 SQSTM1 CD68 ZCCHC2 RBM19 FIS1 FBXO34 SPN ANKRD44 MEF2A PTEN RIN3 S100A8 FCHSD2 WDR37 NT5C3A ANPEP PARP1 ASAP1 MSRA INIP TCF12 PGK1 LRRFIP1 KMT2C PSME1 ARL2BP SELENOF SPIN1 MARK3 PCM1 RAPGEF1 RPS24 TKT CCAR1 STX12 PSMD6 PPBP PPIA MRPS11 KLHL2 RNASE2 PPM1L GALNT14 MAFB FAM107B ABR RPL23A SNAP23 RALY HELZ KRTCAP2 PTPN1 FXYD5 SRP9 FBXW7 CD1E APAF1 CD164 MX1 HIPK1 SLC39A11 TRMT1 ZBTB20 EBNA1BP2 PSMB5 WHAMM ATF6 NFKBIB NHERF2 FCER1G NOL7 DDIT4L NOP10 RPS3 VMP1 IL1R1 TPST1 IRF2BP2 SLC16A10 PSMD3 PDCD6 RPS13 EXOC6B CHST11 RMND5A AREL1 SYNGR2 SFPQ PRMT1 TOR3A MAD1L1 H2AZ2 SERTAD2 CD47 UBA52 IER2 EZH2 ATXN1 RPL37 NEU1 LSM3 RPL18 GSE1 IMMP2L SELENOK DPH3 WDR45B SNRPD3 SEC11A HLA-DMA ANKH SLC25A5 ATP6V1E1 GLIPR2 NSD3 ZBTB48 LCP1 MAF NCOA1 MAML3 PTMS EIF3F ADORA2B MRPL51 TMEM147 THAP4 ICAM2 FNDC3B GLUL PPP2R2D TNFRSF21 TRPC4AP RAP2B SEMA4A PEX14 RSL24D1 NDUFC2 BRK1 MCTP2 TIMP1 BST2 TSPAN32 RBM8A SAP18 PSMC5 RGL1 SMU1 SOCS3 BACH1 TLE4 SRSF3 ASPH IL2RG CHMP4A TNFAIP8 DGKE GLS FAM20A RAP1A SKP1 TOMM6 CEBPD RPS5 PSENEN CCDC93 ITM2B UXT SLC43A2 PBRM1 LYL1 ENHO GAS2L3 HSD17B11 MPG MPST IFIT3 WDR83OS TSTD1 PPA1 USP53 ACADVL PIN1 STK35 SEPTIN11 PIK3R1 TUBB4B VAV2 RPL9 EMB DNM2 PAPSS1 EIF5 IGF2BP2 SPDYA TMEM33 MED15 SEMA3A SDHA TTLL5 CYLD STK4 HMGB2 CDK2AP1 ARF4 ATP5MF SSBP2 TPI1 CD151 H1-0 EEIG2 FAM89B KLC1 IER5 TXN2 AKR1A1 SUPT3H SLC12A7 CHURC1 PFDN5 EPB41L3 FERMT3 PCID2 HMG20B ITGA5 PROSER2 COA4 SINHCAF JUND NAV1 RPS6KA5 SCAMP1 RELB ASAH1 NFIL3 RDX RPS28 SRM MPO HIP1 ARHGAP18 DMXL2 MAGOH TMEM256 NDUFB2 CYRIB NHERF1 CIAO2B SLC38A1 CCND2 ZNF331 TRIP12 SULF2 ANTXR2 PPP1R2 GLTP LY75 ATP5IF1 RBBP8 STK24 SUPT4H1 SAMTOR NLK CENPC TNS3 RALGAPB ZCCHC14 ATRX SLC8B1 PECAM1 EEA1 CYCS HDAC1 DNAJC5 PRPF31 SYMPK NT5C2 TRA2A MT-ND3 AP2A2 ENOSF1 CAMK2D RAPH1 ALDH2 NDUFS8 ST3GAL1 NRP2 RPL8 KAT6B IFIT2 EIF4A1 RPS8 ITGB8 CYTIP RPS20 MECP2 DR1 DDX60L GALNT11 SOD2 FAM151B ABHD12 TOP2B RCSD1 RPS11 ABL2 PDE4D SERPINF1 ETFB GPN3 HERC1 PCGF3 CRY1 CDC14A RPL4 FOSL2 MGST1 PTPRG TMEM179B SERF2 HBG2 KDM3A KIF2A EDF1 HEATR3 TBC1D2 AKIRIN1 SSR3 AOAH RNF13 SSU72 TSPAN4 USP33 CNOT9 RNASEK NSL1 NDUFA7 PSMB4 SSNA1 THBS1 CNOT10 NEK6 SEC24B RPRD1B EPB41L2 PCNX2 CHD2 NOP56 MANBA TTYH3 CCT6A NHSL1 LIMD1 KCNAB2 CALM2 CCT7 NKG7 SLC44A1 SSR4 GFOD1 BTF3L4 NPL AK2 CENPX IL6R RPS27 CELF2 TALDO1 SUPT16H MAP4K3 ZNF24 HCLS1 TMEM141 ATF7IP ENY2 SKAP2 GSN GPX4 EIF3E SMIM20 CLINT1 ATG3 DNAJC25 USP25 RAB31 HSP90B1 PSMC4 PRDM8 SECTM1 EIF1AX PLXDC2 RNF130 CAMKK2 CXCL3 PUF60 RBM42 PACSIN2 ARHGAP12 UBAP2 DBI EGR1 SYTL3 SLC23A2 FGL2 CD163 WIPI1 LEPROTL1 PRDM4 DAAM1 ZNHIT1 RASA1 MTMR9 SEC16A SLC25A24 TBC1D22A RERE PSMB8 YIF1A DUSP23 MAPKAPK2 SHB GSTP1 SDF4 MPP7 NIPSNAP3A NACA NFATC3 SLC2A3 SLC6A6 VGLL4 RPS16 TNFRSF11A SPAG9 HIPK3 BANF1 SDHD SDC2 NHP2 PHF11 ITCH FADS1 CLPTM1L SLC16A6 RABGAP1L RANBP1 TMTC2 SNX8 RPL23 DHRS7 STOML2 NME2 TLE3 YBX1 SPCS1 ST7 ADM RTF2 SRSF2 HTATIP2 IQCB1 TRIO LSM1 ACTG1 SH3BGRL3 TMEM43 SEC23B PSMB1 GNAQ SNF8 TRAPPC9 ETNK1 CFL1 GPD2 DAPP1 RPS4X SRSF5 GAK CYFIP1 COPS2 CRIP2 CAPZA2 ZNF516 ZBED4 P4HB ATG4B NR4A3 MDM2 TKTL1 MGST2 BTK NPC1 PTPN6 DPYD TSHZ3 JAZF1 LRMDA PDE4B C1QC RPL36AL CCL3L1 TPM3 PHB1 EP400 NRF1 CDK14 DCTN3 GGA1 PTBP2 CCL3 IFITM3 EVI2A BID TAF4B COPZ1 GTF2B DCTPP1 GPRIN3 ABCD3 RPS15A TUT7 F11R PPHLN1 KCNQ1 LRRC8C AKAP13 ARL4C PAK1 AP3B1 QSOX1 HP1BP3 TXNDC12 RPRD2 SRP54 S100P RLF CTSH NCOA7 ANKUB1 SIPA1L1 HNRNPA1 ZNF277 LGALS3 MFNG PIKFYVE GLUD1 TOR1AIP1 VIM PRKAG2 MYO15B COMMD3 BCLAF1 APBB1IP CHSY1 SLC7A5 LAPTM5 TSN SPAST RELL1 ACVR1 VRK2 PLD1 NELFE USP16 CPVL RPS7 MAFG UBE2V2 IRAG2 VOPP1 ORAI1 SMIM7 TAGAP DNM1L FCAR TIMM13 P2RY14 C1orf122 XPO1 TAGLN2 RTRAF HIVEP2 LAMTOR2 POMC P4HA1 GDI2 CAMK1D PSMB2 RAB8A EPSTI1 WDFY2 ABCC4 TANGO6 CCDC32 TNFRSF10B HLA-DPA1 NME1 HGS ECHS1 SSR1 FOSB HMOX1 NUMB DACH1 DENND1B IQGAP2 DNAJC7 RSRP1 ATP6V0C USP36 SLC25A33 SSBP1 CACNA2D4 CACNB4 SUMO1 UCP2 ST13 ZNF117 AGFG1 PDE7A MCCC1 TMEM219 GGA2 MRPS21 RAI1 SLC66A2 CCDC117 TOM1 CPEB2 C19orf53 CYTH1 C9orf72 IER3 SLC25A3 GPSM3 CLEC7A ZNF385A POU2F2 BZW2 SPRED2 HNRNPU CSK VTI1A BCAS3 RRAGC VAC14 CCS ASGR2 FTH1 USP3 NR3C1 FDPS ARF5 CDK11A EPC1 SEC24D PLEC SLC39A8 PARK7 EIF4E PISD AGO2 LRRC8D ATP1A1 SIPA1L2 LDHA PSMB3 PPP4R3A KDSR CCDC47 HLA-DRB1 RAB11A RPS4Y1 PDLIM1 NUFIP2 TPT1 BCL2A1 SRSF7 MAPK8 RPL7L1 DDX10 LMTK1 ATP10A MIDEAS HNRNPC RPS19BP1 RPS6KA4 ARL5B SLC7A11 SFT2D1 EIF2AK4 COPE HACD4 RPL7 PLIN2 PRKCA BCO2 PEF1 UBE2E1 ARID5B PTPN11 DIP2B BCL2L11 NACC2 CD1C PSTPIP2 DNM1 CCNDBP1 GAPVD1 NCBP3 ZFC3H1 SLC25A13 TM2D3 WDR81 RPL32 COMMD6 PER2 CDKN2A NUCLEOLIN FYB1 RSF1 ACSL3 SPTLC2 BDP1 ZFYVE9 MACF1 EREG HNRNPR RNF24 OTULINL GNG5 SMAD7 EIPR1 VPS37B PDXDC1 ENSA DDX5 SPEN CCT3 SRP14 CAB39 DTWD1 HSD17B12 EEPD1 SESN3 DAD1 MYO10 PDCD4 GNA12 BLVRB ERC1 CMTM3 SAP30 SP100 CYP1B1 MRFAP1 SH3PXD2B VDAC3 GRB2 MAFK HDAC2 DYNC1LI1 DYNLT1 MSMO1 LBR GUK1 JAML DENND4A PA2G4 MT-ATP6 REPS1 SEPTIN7 TASP1 PIEZO1 SH3KBP1 CD300C ERN1 BCKDK SVIL DERA UBXN7 TRPM7 AGTPBP1 STAT5B RAB4B GPNMB NFYC CCDC138 RAB5IF RPS26 ADAMTS2 SLC11A1 HMGN3 EGLN1 PDZD8 LRPPRC DDX3X CD109 CYP51A1 TMED9 CSGALNACT1 PAFAH1B1 TDG TGIF2 DNAJB6 BIRC3 IFNAR1 APRT ATP2A3 CSNK2B ABHD2 FLT3 MRPL57 RB1CC1 CNPY3 RPL13 AHI1 HNRNPA2B1 LSM7 TMEM14B H2AC6 HECA EIF1 EIF2B3 SLC50A1 SNRPC CCDC200 FBXL5 VPS35 SPINT2 RABGEF1 AHNAK NRDC PLAC8 N4BP2L2 MSI2 LRIF1 ANKRD11 FARS2 MAP3K2 UBE2E3 SERPINB6 PLEKHM2 MRPS28 B4GALT5 ARL15 PSMB10 PITPNA BTG1 PKIG ODC1 KBTBD8 DNAJC15 MN1 PDCD2 GSTO1 NDUFB10 FAU B3GNT5 FADS2 CHLSN PITPNC1 NR4A2 PTPN22 RBM33 CLIP1 MTSS1 CTSD OSTC CUEDC2 MDN1 PAQR3 RPL35A RPS27A PRKDC LATS2 CCT8 LILRA5 C2orf76 CDKN1A DRAM1 MTDH SRSF9 CAPRIN1 SELPLG STOM CCL4 PFKFB3 NCOR2 ZC3H12C GOSR1 CLEC2B HLA-DMB PHLDA1 MGAT1 ETFA CLTA ST6GAL1 PLCG2 PIK3R5 PPP6R3 RABAC1 MYO5A EIF6 PGS1 LPP NCOA4 PKM HCST MAP3K8 TPR RNF220 PIM1 STMN1 MSR1 HSD17B10 OASL PPFIA1 ZNF518A DEF6 WDR48 AREG RPL15 EHBP1L1 TLR2 FOXK2 RPL3 CLCN5 CD300A DOCK4 TMEM109 EIF2S2 SWAP70 UQCR10 PITHD1 LONRF3 CYBB STX8 EPB41 ARSG TGOLN2 E2F5 N4BP2 XRCC5 NAA38 CD14 HLA-DPB1 ATP5MC2 YWHAH TRIP13 APEX1 ATG2B PFDN2 PSME2 ATP6V1B2 TCF4 MAN2B1 SRI CFAP298 TMX1 MBOAT7 USP37 RPLP1 RC3H1 CD37 CREBBP HLA-DQA1 STK38L OSCAR BTG3 NOCT CARD16 NUDC ARHGAP30 SMARCA5 RPS29 CEP128 SS18L2 CUL1 OAZ1 C1QA EEF1A1 MRC1 CCDC88C TOX4 STAB1 NDUFA1 ADIPOR2 TOP1 PDIA6 ZNRF1 AFF3 DNAJB11 MYL6 ATP13A3 RSU1 NDUFA6 NEDD9 STK10 CPD MARCHF7 SLC3A2 ITPKB P2RX4 HAVCR2 SLA MYOF SLC39A10 ARHGAP31 H2AC19 PLEK RPL5 ARB2A EIF3I AVL9 TXNL1 RBM4 GNG2 TENT4B ARPC3 UTRN TMEM248 LIN7C FGFR1 UHRF1 SNRPD2 AP1S1 WDR20 ATP6V1H JARID2 PDLIM5 MCUB GOLGA7 POMP DECR1 SPRY2 AKT3 STXBP3 DDX21 PNRC1 PSMD9 RGS18 MIS18BP1 SYF2 CSF3R ITGB1 COMMD9 CCL4L2 RAC2 PPARG RPL34 PIP4K2A RPL10A ILK MIF SETDB2 HLA-C RPS10 PTGS2 SEMA6B RPS19 EPAS1 SP3 MAK PFN1 IL27RA SLC35F5 TREM1 PHLDA2 RPTOR CAPZB DCUN1D5 NUP153 NAV3 APH1A MAP4K4 SMAD2 FUOM PSMD7 POLR2G DESI2 RPS21 TGIF1 RFC1 RPL6 CCSER1 GRAMD1B R3HCC1L BAZ1A RASA2 LSM2 RNGTT DNAJC8 ITPA SENP2 XYLT1 CREM DDX17 AMD1 DNAAF2 C1QB LHFPL2 CORO1A DAGLB CREB3L2 RHOC PNN VAV3 FOXO3 ZFAND3 CDK17 BLTP1 HMGCR BCL11A RNF125 PTGER2 MAPK1IP1L TYW1B SF3B6 AKR7A2 UBL5 RDH11 LPCAT1 IL18 C11orf58 TXNDC17 PPP6R2 EIF3J ALKBH7 IDH3G ANP32E CLK1 MKLN1 NAMPT LPCAT2 ITGAX CHD9 PHPT1 RBMS1 HS2ST1 FNIP2 ARCN1 HBP1 EPC2 ATP5PD GHITM SMAD3 SEC61G CRAMP1 RHBDD1 ARLN SKI TENT2 SLC39A9 NDUFB6 RPS27L COP1 CTNNBL1 MIDN UBE2R2 MPZL3 PRDM1 MBOAT1 AGTRAP EIF2AK2 DDX50 NF1 RPL21 ATP5F1B PDAP1 ALCAM ADGRE5 TMEM163 CHORDC1 CUTA PPM1K CD58 ZCCHC17 MRPS23 RCC2 ANKRD12 PLEKHB2 NEDD8 CYB5B CTSA C3orf62 SLC9A9 CLTB TPPP3 EFR3A KANSL1L ZNF593 ATP5F1C DDIT4 AFF1 KYNU HSBP1 TRIM25 QSOX2 THEMIS2 ATP2C1 SPIDR RAB32 MEF2D HAX1 NAP1L1 NAA10 EMP1 HYCC1 ITM2C RPS12 IRS2 KLHL5 NABP1 PRDX1 ATP5MC3 NDUFS1 EPS8 CFD ETV6 TMA7 TMEM14C TCF25 DYNLL1 NRGN DOT1L STK40 PAG1 RAB7B SRGAP2B ACTR6 TRMT112 GAB2 MAML2 SRRT SLC25A26 TMF1 UTP18 SPSB1 FGD4 RUNX1 CD52 PRELID1 PYURF NAIP VDR COMT MYCBP AP2S1 WDTC1 MBNL1 RPL18A TRAPPC5 USP1 PI4KA IFITM2 ACACA SRP72 ADCY3 NDUFA13 RPS14 TRIM38 ZEB2 ZC3H15 DYNC1H1 PSMA2 PHF20 RHOA ORAI3 PICALM HMGCS1 SPRED1 ADAM9 PLA2G4A SCNM1 IFI6 PIK3CB YLPM1 PTMA BANP POLR2I CFAP20 MARCHF1 RPL19 NDUFS5 CXXC5 TFCP2 ERP29 TM9SF4 ETS2 BICD1 TSC22D1 MRPL21 S100A10 VCL ELOVL5 FNIP1 SNRPB FAM193A PRKAR2B JOSD2 LMNA MTMR14 MAMDC2 IL1B ELOVL1 MAPK6 YWHAE ERG28 ATP2B1 CSRNP1 RSRC1 SNX17 BTG2 KYAT3 RPS6KA3 FMN1 BASP1 EIF1B CPEB3 ITPK1 YWHAB IGF2R KLF4 TPM4 PTS NCALD LITAF IDS YES1 RPL36A RNF19A SFMBT2 RANBP9 ATP5PO SLK MFSD12 COX7B RPLP0 PANK3 ATP9B PRDX5 SLC25A11 FPR1 CYC1 SIK3 CASS4 TMEM117 ADARB1 ISG15 RICTOR NRP1 RPL12 RACK1 SPOPL TLE5 PDS5B NIBAN2 DENND4C HMGN1 IST1 SPI1 CDC42SE1 DOCK10 MAN1A2 THADA SLC60A2 ZNF407 MAP3K11 SEPTIN9 FRYL MICAL2 TSC22D3 EIF5A VAMP8 SERPINB9 BMP2 MYADM CASP8 GPCPD1 CIRSR GOLGB1 R3HDM4 PDPK1 NEK7 EHD1 RPL28 EML4 MRPS34 WDR74 LAMTOR1 LIMD2 ARID4B SASH1 ARID3A BHLHE40 FCN1 CMTM6 PEBP1 LZIC CCNI RASGEF1B MT2A UBXN1 ULK4 SPOP RBM5 ELANE DSE RPSA FCGRT C12orf57 NDUFB5 MTMR3 BOLA2 HERC5 RAB3GAP1 SDHC PKIB TMCO1
